Source: Rummagene, which extracts columns of genes from supplementary tables. Genes are given as human symbols even where the study used another organism, and not in the table's order.

Genes (8): CYP27A1, CYP24A1, GC, CYP3A4, VDR, CYP27B1, CYP2R1, DHCR7
Column: 10552_2014_361_MOESM1_ESM.docx-0-Unnamed_1; 10552_2014_361_MOESM1_ESM.docx-1-Unnamed_1; 10552_2014_361_MOESM1_ESM.docx-2-Gene
Caption: Supplementary material 1 (DOCX 46 kb)

Paper: PMC3978221
